Paper: PMC11962432
Gene lists read by software from the paper's tables and supplementary files (Rummagene). Names were converted to human gene symbols, whatever the organism studied; row order is not kept.

Column: fphar-16-1502107.nxml-TABLE_1-Other_downstream_targets
Genes (6): ATG9A, ATG2A, FOXQ1, PRKCI, IGF1R, KLF8
